Paper: PMC12891710
Source: Rummagene, which extracts columns of genes from supplementary tables. Genes are given as human symbols even where the study used another organism, and not in the table's order.

Column: 41437_2026_822_MOESM1_ESM.docx-7-Gene
Genes (28): BRAP, CABCOCO1, CATSPERG, CCDC146, CHCHD5, CMKLR2, CPLX4, CPT1C, CTLA4, DRC5, LDLR, MAP2K5, MAS1, PACSIN1, PHF13, PLEKHS1, SDR39U1, SLC25A28, SLC30A8, ST3GAL2, STX16, TERB1, YTHDC2, ZBED1, ZFHX3, ZGRF1, ZNF395, ZPLD1

Column: 41437_2026_822_MOESM1_ESM.docx-8-Gene
Genes (88): ACOX3, ADAMTSL2, ADAR, ADGRD1, AFAP1, AMZ1, BAIAP2, BRAT1, BRD1, CAMTA1, CARD11, CARD9, CASZ1, CCDC187, CELF5, CHAF1A, CHRNB2, CLMN, COL5A1, COX6B1, CRAMP1, CUX1, CYP11A1, DPP9, E4F1, ECI1, EFL1, EMC8, ENTR1, FBRSL1, FGF4, FHAD1, FLRT1, GIPC3, GNA11, GPSM1, HDGFL2, IL6R, INSYN1, IQCE, JSRP1, KAZN, LHX3, LMNB2, LSM7, MAD1L1, MORN1, MYOM2, NACC2, NADSYN1, NCLN, NGEF, NOTCH1, NTHL1, NUDT1, PEAK3, PLIN4, PMPCA, QSOX2, RER1, RNPS1, SEC16A, SEMA4D, SERPINA4, SF3A2, SGTA, SH3GL1, SHE, SLC39A3, SNAPC4, SNX8, SPPL2B, STRA6, SYNE3, TAB1, TBXA2R, THOP1, TIMM13, TJP3, TLE2, TMPRSS9, TTYH3, UBE2Q1, UBXN6, WDR5, WFS1, ZNF268, ZNF850

Column: 41437_2026_822_MOESM1_ESM.docx-9-Code
Genes (26): ASTE1, CHRDL2, CSPG4, DIS3L, DPP8, EFHB, EXOC6B, FARP2, FOXI3, GRAMD2A, HEPACAM2, HNRNPA2B1, ITGA11, LMAN1L, MEGF11, NUMA1, PARP6, PEAK1, PKM, PPP1R7, RAP2B, RCBTB2, RUNDC3B, SH2D4A, TANC1, TSPAN5
